Paper: PMC11876059
Source: Rummagene, which extracts columns of genes from supplementary tables. Genes are given as human symbols even where the study used another organism, and not in the table's order.

Column: fimmu-16-1523799.nxml-Table_1-Disease
Genes (15): SMURF1, USP2, USP8, USP18, MTR, TNFAIP3, TRIM33, MYSM1, MID1, TRIM21, OTUD6A, FBXW7, USP5, UCHL1, RNF114

Column: fimmu-16-1523799.nxml-Table_2-Cells
Genes (20): USP4, USP14, TRAF6, ITCH, FBXW7, USP17L2, CHFR, TNFAIP3, USP22, USP7, RNF213, USP47, HUWE1, TRIM65, STAMBP, UHRF1, PSMB9, RNF181, MARCHF7, TRIM47
